Paper: PMC5795503
Source: Rummagene, which extracts columns of genes from supplementary tables. Genes are given as human symbols even where the study used another organism, and not in the table's order.

Column: sensors-18-00135.nxml--Unnamed_0
Caption: series and statistical information of SLR. The results of SLR validation are listed in **Table 7**  SLR validation of BeiDou-2 and BeiDou-3e orbits. STD, MEAN, and RMS represent the standard deviation, mean value, and root mean square of the two-way SLR residual, NP# and NP(U) represent the number of tracking points and points from which the data were used, and % represents the data utilization percentage (units: cm vs. adimensional)C01C08C10C11C13C32C33C34
Genes (6): C12orf57, SUPT20H, POLR3F, CD82, CKLF, POLR3G

Column: sensors-18-00135.nxml--PRN
Genes (5): SUPT20H, CD82, C12orf57, POLR3F, CKLF
